Paper: PMC10331759
Source: Rummagene, which extracts columns of genes from supplementary tables. Genes are given as human symbols even where the study used another organism, and not in the table's order.

Column: jgo-14-03-1307.pdf-2-MLL3
Genes (5): BCL2L1, FLT3, GNAS, LRP1B, SMAD4

Column: jgo-14-03-1307-supplementary.pdf-0-Unnamed_0
Genes (52): ABCA10, ABCA8, ABCB7, ABCC8, ABCF2, ABL1, ABL2, ACE, ACER2, ACOT11, ACP3, ACSL1, ACSM5, ACSS3, ACTL6B, ADAM23, ADAM33, ADAMTS12, ADAMTS16, ADAMTS19, ADAMTS20, ADAMTS5, ADAMTSL1, ADD2, AGMAT, AGTPBP1, AHCTF1, AK5, AKR1B10, AKR1C1, AKT1, AKT2, AKT3, ALDH1A3, ALDH2, ALG5, ALK, ALX4, APC, AR, ARAF, ATM, ATR, AURKA, AURKB, AXL, BAP1, BCL2, BRAF, BRCA1, BRCA2, BRD2

Column: jgo-14-03-1307-supplementary.pdf-0-Unnamed_1
Genes (51): BRD3, BRD4, BTK, C1QA, C1S, CAPRIN1, CARS1, CARS2, CASP8, CASP8AP2, CASQ2, CATSPER2, CBFB, CBL, CBX4, CCDC159, CCDC17, CCND1, CCND2, CCND3, CCNE1, CCT3, CCT6B, CD1E, CD274, CD300LF, CD5L, CD9, CD99, CDH1, CDH18, CDH24, CDH26, CDK11A, CDK12, CDK13, CDK14, CDK18, CDK19, CDK4, CDK6, CDK8, CDKN1A, CDKN1B, CDKN2A, CDS1, CEACAM20, CECR2, EMSY, GOLM2, KASH5

Column: jgo-14-03-1307-supplementary.pdf-0-Unnamed_2
Genes (52): AGO2, CDKN2B, CHEK1, CHEK2, CRKL, CSF1R, CTNNB1, DDR1, DDR2, DMXL1, DMXL2, DNAH10, DNAH5, DNAH9, DNAJC11, DNAJC9, DNMT3A, DNTTIP1, DOCK11, DOCK3, DOT1L, DPP10, DPP4, DRGX, DUOX1, DYSF, DZANK1, ECHDC1, EDN1, EEF1A1, EFCAB5, EFCAB6, EFCAB7, EFNA5, EGFR, EIF1AX, EIF2B5, EIF3E, EIF3I, EIF4ENIF1, EIF4H, EPHA2, EPHA3, EPHA5, ERBB2, ERBB3, ERBB4, ERCC1, ERG, ESR1, EZH2, MICU3

Column: jgo-14-03-1307-supplementary.pdf-0-Unnamed_3
Genes (52): ADGRA3, ADGRD1, ADGRD2, ADGRG5, ARHGAP45, FAT1, FBXW7, FCGR2A, FCGR2B, FCGR3A, FGFR1, FGFR2, FGFR3, FGFR4, FLCN, FLT1, FLT3, FLT4, FOXA1, FOXL2, GAB2, GATA3, GLYR1, GMDS, GNA11, GNAQ, GNAS, GNPTAB, GOLGA4, GPAT2, GPATCH2, GPS2, GRIA3, GRIK2, GUCY1A1, GUCY2C, H3C2, HAAO, HAP1, HAUS5, HAUS6, HCN1, HDAC6, HECTD4, HECW1, HECW2, HID1, HLA-DRB1, HLA-DRB5, HMCN1, LARGE2, MROH2B

Column: jgo-14-03-1307-supplementary.pdf-0-Unnamed_4
Genes (52): COP1, NOTCH3, NOTCH4, NRAS, NTRK1, NTRK3, OBI1, PALB2, PDGFRA, PDGFRB, PDK1, PIK3CA, PIK3CB, PIK3R1, PIK3R2, PMS1, PMS2, PRKAA1, PSMB1, PSMB5, PTCH1, PTCH2, RALBP1, RAPGEF2, RARB, RASEF, RBM6, RBMX, RCC1, REC8, REG1B, RELN, RERE, RFX3, RNF215, RPL22, RPL36A, RPS5, RPS6KA1, RPTOR, RPUSD4, RREB1, RRP7A, RUNDC3A, RUNX1, RYR2, RYR3, SAFB2, SAG, SAGE1, SAMD8, SCN10A

Column: jgo-14-03-1307-supplementary.pdf-0-Unnamed_5
Genes (51): PTEN, PTPN11, RAF1, RARA, RB1, RET, RHEB, RHOA, RICTOR, RNF43, ROCK1, ROS1, RPS6KB1, SMARCA4, SMARCB1, SMO, SRC, STAG2, STAT1, STAT3, STAT4, STAT6, STK11, STK11IP, STK31, STX3, SULT1A4, SUPT5H, SUPT6H, SYCP2L, SYNE1, SYNE2, SYNJ2, TAF1B, TAF6, TARBP1, TBC1D1, TBC1D21, TBC1D3, TBC1D5, TBL1X, TBP, TBX15, TBX22, TBX3, TCF20, TCF4, TCP11, TEK, TERT, TESC

Column: jgo-14-03-1307-supplementary.pdf-0-Unnamed_6
Genes (42): CFAP251, CFAP44, SYK, TMPRSS2, TOP1, TP53, TSC1, TSC2, TSLIG1, UNC13A, UNC13D, UNC5D, USP12, USP34, USP39, USP45, USP48, VAV1, VEGFA, VEZF1, VHL, VILL, VIT, VPS13A, VPS33B, VSIG4, WAS, WASL, WDR44, WDR62, WDR72, WDTC1, WLS, WSCD2, WWP2, XBP1, XPO1, XPO4, XPO5, XRCC1, ZAP70, ZC3H13

Column: jgo-14-03-1307-supplementary.pdf-1-EPB41L4B
Genes (33): BRINP3, CYRIA, CYRIB, EPHB1, EPS8L3, ESD, ETNK2, ETV6, EXOC4, EXOC5, EXOC6, EXOC7, EXTL3, EYA4, F8, F9, FAH, FAM114A2, FAM131B, FAM135B, FAM13C, FAM177B, FAM3A, FAM86B1, FAN1, FANCC, FASTK, FATE1, FBN2, FDCSP, FLNC, FLOT2, FLT3LG

Column: jgo-14-03-1307-supplementary.pdf-1-HYDIN
Genes (35): CEMIP, CRACDL, DRC11, ELP1, IBSP, IFT172, IGSF9, IKBKE, IL11RA, IL13RA2, IL1RAPL1, IL27RA, IMPG1, INHBA, INPP5J, ITFG2, ITGA8, ITGA9, ITIH1, ITLN2, ITM2A, ITPKB, ITPR1, KCNAB2, KCNH6, KCNQ2, KDM4A, KDM6A, KEAP1, KIAA0319, KIAA1191, KIF13A, RUBCN, TMEM131L, TMEM94

Column: jgo-14-03-1307-supplementary.pdf-1-MGAM
Genes (35): KMT2C, MICALL1, MID1, MIER2, MLPH, MORC1, MORN1, MRPL1, MRPL24, MRPS18B, MSI1, MTA2, MTM1, MTR, MTTP, MUC5B, MUS81, MYB, MYBPC2, MYCBP2, MYH15, MYH2, MYH4, MYH8, MYH9, MYL5, MYL6, MYLK2, MYO3A, MYOM1, NACAD, NARF, NAT10, NAV3, NBPF1

Column: jgo-14-03-1307-supplementary.pdf-1-PHYH
Genes (35): PI4KB, PIP4K2C, PIP5K1C, PIWIL1, PKD1L2, PKHD1, PKLR, PLAC8, PLCB4, PLCZ1, PLEC, PLK2, PLOD3, PLXNA1, POLDIP2, POLE, POLR2J, POLR3B, POLR3GL, POLRMT, POM121L12, POTEG, PPA1, PPDPF, PPEF1, PPFIBP2, PPIL2, PPP1R17, PPP4R4, PQBP1, PREB, PREX2, PRKACA, PRKAG3, PRKCD

Column: jgo-14-03-1307-supplementary.pdf-1-SEH1L
Genes (34): SELP, SEMA6A, SERPINA7, SETD1B, SETD2, SF1, SF3B1, SF3B3, SF3B6, SGCZ, SGIP1, SGK1, SGPL1, SH2D3A, SH3BGR, SH3PXD2A, SHISA4, SI, SIDT2, SIK3, SIM1, SIM2, SLC13A3, SLC17A6, SLC17A8, SLC25A1, SLC25A30, SLC26A3, SLC2A2, SLC30A5, SLC35B2, SLC35B4, SLC38A4, SLC38A5

Column: jgo-14-03-1307-supplementary.pdf-1-THEM5
Genes (35): SLC38A12, THOC1, THSD7A, THSD7B, TIMD4, TIMM44, TIMP3, TJP3, TLE1, TLL1, TMC2, TMED8, TMEM120B, TMEM132D, TMEM145, TMEM247, TMEM80, TMEM87A, TMTC4, TMX3, TNFAIP6, TNFSF4, TNN, TNNT1, TNR, TNS3, TP53BP1, TPCN1, TPH2, TPMT, TPTE, TRIM33, TRIM51, TRIM58, TRIML1

Column: jgo-14-03-1307-supplementary.pdf-1-ZNF350
Genes (12): ZNF385A, ZNF414, ZNF512B, ZNF541, ZNF563, ZNF614, ZNF687, ZNF705B, ZNF705G, ZNF711, ZNF804B, ZSWIM8

Column: jgo-14-03-1307-supplementary.pdf-2-Unnamed_0
Genes (14): C19orf38, C1orf35, C9orf43, CACNA1A, CACNA1D, CACNA1E, CADM2, CAMKK1, CATIP, FIRRM, LSMEM1, NOL4L, SPOUT1, TIGAR

Column: jgo-14-03-1307-supplementary.pdf-2-Unnamed_1
Genes (15): CYTH4, DCLK2, DCST1, DDB1, DDX24, DDX3X, DEPDC4, DGKK, DHCR24, DHDDS, DHX9, DIAPH1, DKC1, DLST, DMD

Column: jgo-14-03-1307-supplementary.pdf-2-Unnamed_2
Genes (15): FSD2, FSHR, FUBP1, FUNDC1, GAB3, GABRD, GAD2, GALNT13, GALNT14, GFRAL, GIGYF1, GINS4, GIPR, GKN2, GLB1L3

Column: jgo-14-03-1307-supplementary.pdf-2-Unnamed_3
Genes (15): KMT2C, KRT2, KRT9, KRTAP5-5, KTN1, L3MBTL1, LARP1, LCN10, LCT, LCTL, LETM1, LGALS13, LILRB3, LILRB4, LIPN

Column: jgo-14-03-1307-supplementary.pdf-2-Unnamed_4
Genes (14): TUBA3C, TUBGCP4, TUBGCP5, TYK2, TYRP1, U2AF1, U2AF2, UBASH3A, UBE2Q1, UBE4B, UCHL3, UCK2, UGT8, ULK3
